Source: Rummagene, which extracts columns of genes from supplementary tables. Genes are given as human symbols even where the study used another organism, and not in the table's order.

Genes (19): AGPAT2 ATL1 CAV1 CAVIN1 CPT1C DDHD2 DGAT1 ERLIN1 ERLIN2 FITM2 HSD17B13 LMNA PCYT1A PLIN1 PNPLA3 PPARG REEP1 SPART SPG11
Column: v1.xml-Table_1-Gene

Paper: PMC13404299
